Source: Rummagene, which extracts columns of genes from supplementary tables. Genes are given as human symbols even where the study used another organism, and not in the table's order.

Genes (5): BCL11B GSX2 MAP2 PPP1R1B SOX2
Column: media-1.pdf-0-Antigen
Caption: of electrophysiological activity, observing spontaneous action potentials through Fluo-4 Ca2+ imaging in D90 organoids (**Figure S1A**)

Genes (53): ATP10B CCN4 CKM DCN EBF1 EBF2 EBF3 FCN1 FN1 FOXG1 FZD10 GBX2 HCRT HOXA10 HOXA11 HOXA5 HOXA9 HOXB5 HOXB6 HOXB8 HOXB9 HOXC10 HOXC11 HOXC13 HOXC4 HSD11B1 HSPB6 IL1R1 ITGA5 LAPTM5 MAB21L1 MPEG1 MYH1 MYL9 NNMT PAX2 PAX5 PAX7 POU4F1 PROCR SERPINE1 SPON2 SULT1A3 SUSD2 TBC1D3K TFAP2A TFAP2B TFAP2D TFPI2 TGFBI TIMP1 TPM2 ZIC1
Column: media-2.xlsx-Acute_Dopamine-Unnamed_0
Caption: differential gene expression (DGE) analysis relative to D90 vehicle control (Figure 2, Figure S2, **Supplemental Excel File 1**)

Genes (206): ABCA8 ACTN3 ADAMTS16 ADAMTS17 ADAMTSL1 ADGRG6 ADGRV1 AHNAK ANKUB1 ANPEP ANXA1 ANXA2 ARMC3 ATP2A1 BCL11A BHLHE22 BNC2 C10orf105 CAPN6 CAV1 CAVIN1 CCN4 CD36 CD44 CDK6 CFAP126 CFAP45 CFAP52 CFAP54 CFLAR CHST9 CKM CMTM8 COL12A1 COL1A1 COL1A2 COL21A1 COL24A1 COL3A1 COL4A6 COL5A1 COL6A3 COL8A1 COLEC12 CORIN CTSS CXCR2 CYBA CYP1B1 DCN DMRTA2 DTX3L EBF2 ECM2 EFCC1 EFEMP1 EFHD1 EFS EGFR EIF3CL EN1 EN2 ENG F13A1 F5 FAM111A FAM216B FAM81B FERD3L FGF7 FGR FLI1 FN1 FOXA1 FOXA2 FOXG1 FOXJ1 FREM1 FREM2 FSTL1 FZD2 GFAP GIPR GPC3 HBA1 HBA2 HBB HCLS1 HEG1 HSD11B1 IFITM2 IFITM3 IL1R1 INSRR IRX3 IRX5 IRX6 ITGAX ITGB2 ITIH5 KCNMB1 KDELR3 LAPTM5 LCP1 LMX1A LMX1B LOX LOXL2 LPAR4 LRP4 LTBP1 LTBR LYN LYZ MAP3K19 MBOAT1 MMRN1 MPEG1 MYL9 MYO1F MYOF NCF2 NDNF NEUROD1 NEUROG2 NFATC4 NNMT NPIPA7 NPR1 OAS3 OLFML2A OLFML3 OSTN PAMR1 PAPSS2 PAX5 PCDHGB1 PCDHGB7 PECAM1 PITX2 PLAT PLP1 POSTN PROCR PROM1 PRRX1 PTGS1 PTPRC RAC2 RASSF10 RAX RHOH RIMBP3C RSPO2 RSPO3 S100A4 S100A9 SCGN SELENBP1 SELL SERPINA1 SERPINE1 SERPINF2 SHISA3 SLIT2 SPAG6 SPMIP5 SPON1 SPON2 SRGN STON1 SUSD2 TBX3 TEKT1 TFPI2 TGFBI TGFBR2 TGIF2 TGM2 THBS1 TM4SF1 TMEM63A TNFRSF1B TNNC2 TPH2 TPM2 TRABD2A TRABD2B TTC6 TTR TWIST1 TYMP UPK3BL1 VAX1 VSX2 VWA3A VWA3B WDR38 WNT5A WNT8B WWTR1 ZIC1 ZIC2 ZIC3 ZIC4 ZNF474
Column: media-2.xlsx-Chronic_Dopamine-Unnamed_0
Caption: differential gene expression (DGE) analysis relative to D90 vehicle control (Figure 2, Figure S2, **Supplemental Excel File 1**)

Genes (178): A2M ABCA4 AKNAD1 AKR1B10 ANXA2 ANXA8 AQP1 ASPM AURKB BGN BLNK BMP4 C1orf53 CA2 CA4 CALCR CAPG CASP7 CASQ2 CCDC190 CCNE2 CDCA2 CFTR CLDN3 CLIC6 COBLL1 COL23A1 COL2A1 COL3A1 COLEC12 CP CRACDL CRYAB CYP1B1 DLX6 DOCK5 DOCK8 DSP EDAR EFS ELL3 EMX1 EPAS1 ERMN EYA2 F2RL1 FMO1 FOLR1 FOXP2 FREM3 GALNT5 GBP1 GBX2 GDF15 GEM GLUD2 GPNMB GRP H1-2 H2AC13 HCRTR1 HDC HMGCS2 HMMR HOXA10 HOXA9 HOXB9 HOXC10 HOXC9 HOXD10 HOXD9 HSPA6 HTR2C HTR4 HTR6 ID1 ID3 IGF2 IGFBP7 IGFBPL1 IL1R1 IRF4 ISL1 ITM2A KCNE1 KCNJ13 KIF18A KITLG KLHDC7A KNL1 KRT14 KRT16 KRT17 KRT5 KRT6A KRT6C KRT7 LCP1 LEF1 LHX2 LHX9 LMX1A LSR MAL MCUB MS4A8 MSX2 MT1F MT1G MTNR1A MUSK MYL9 MYOF NEUROD4 NEUROG1 NEUROG2 NR5A2 OLFML3 OLIG3 PDZRN4 PLBD1 PLEK PMEL PRKG2 PRND PROCR PRRX1 PSTPIP1 PTHLH PTPRC RARRES2 RASGRP3 RBM47 RDM1 RFLNA RHOD RHOH ROR2 RSPO1 SCUBE2 SERPINA3 SERPINF1 SFTPD SH3TC2 SLC13A4 SLC16A12 SLC39A12 SLC47A2 SLC6A20 SLCO1B3 SLITRK6 SMIM43 SOD3 SPTLC3 ST14 STON1-GTF2A1L TBX19 TENT5C TLR6 TMEM72 TOP2A TRABD2B TRPM1 TRPV4 TTC39A TTR TWIST1 TYRP1 UBE2C VIT VWF WFIKKN2 WIF1 WNT1 ZIC2 ZIC3 ZIC4 ZIC5
Column: media-5.xlsx-Cocaine-Unnamed_0
Caption: to chronic doses of 1μM cocaine with and without acetylcysteine (Figure 4, Figure S4, **Supplemental Excel 4**)

Genes (58): ADAMTS9 AKNAD1 ANXA8 ASPM BARHL2 BNC1 C22orf15 CALCR CCNB2 CDC20B CENPE CENPF CFC1B CIMIP2B COL23A1 CYP24A1 DNAJA4 EFS EYA2 F7 FOXD4L6 FOXP2 GATA2 GBX2 HSPA1A HSPA6 IGFBPL1 KL KLRK1 KNL1 KRT14 KRT5 LCP1 LHX2 LHX9 LOC105371206 MS4A1 NEK2 NEUROD4 NEUROG1 NEUROG2 NR5A2 NUF2 PDZRN4 PGM5 PIMREG PTPN7 RORB SKOR2 SLC17A7 SLITRK6 SNTN TES TOP2A UBE2C VGLL3 ZIC2 ZIC3
Column: media-5.xlsx-Cocaine_ROS_Inhibitor-Unnamed_0
Caption: to chronic doses of 1μM cocaine with and without acetylcysteine (Figure 4, Figure S4, **Supplemental Excel 4**)

Genes (54): A2M ABCA4 ADM BIRC7 BIVM-ERCC5 CA2 CALCR CD74 CLIC6 CNPY1 CRYAB CYP1B1 DLX1 EN2 EVX2 FOLR1 FOSB GALNT5 GDF15 GPNMB GPRC5A H1-2 HLA-DRA HOXA7 HOXB5 HOXB6 HOXB7 HOXB8 HOXB9 HOXC8 HSPA6 HSPE1-MOB4 IGFBP7 KCNJ13 MS4A1 MYCT1 MYZAP NKX2-1 NKX2-2 OLIG1 OLIG2 PAX5 PCDHA10 PDE10A RBM47 SLC13A4 SLC39A12 SLC47A2 SOD3 TBC1D3 TMPRSS15 TNFRSF10D TTR WFIKKN2
Column: media-4.xlsx-Dopamine-Unnamed_0
Caption: of 1μM dopamine down to control levels in D90 organoids (Figure 3C–F, Figure S3, **Supplemental Excel File 3**)

Genes (10): ABCA4 CA2 CLIC6 HOXA9 MT1G P2RY11 SLC16A12 TCEAL5 TRABD2B TTR
Column: media-4.xlsx-Control_ROS_Inhibitor-Unnamed_0
Caption: of 1μM dopamine down to control levels in D90 organoids (Figure 3C–F, Figure S3, **Supplemental Excel File 3**)

Genes (239): ABCA8 ACTN3 ADAMTS16 ADAMTS17 ADAMTSL1 ADGRG6 ADGRV1 AHNAK ANKUB1 ANPEP ANXA1 ANXA2 ARMC3 ATP10B ATP2A1 BCL11A BHLHE22 BNC2 C10orf105 CAPN6 CAV1 CAVIN1 CCN4 CD36 CD44 CDK6 CFAP126 CFAP45 CFAP52 CFAP54 CFLAR CHST9 CKM CMTM8 COL12A1 COL1A1 COL1A2 COL21A1 COL24A1 COL3A1 COL4A6 COL5A1 COL6A3 COL8A1 COLEC12 CORIN CTSS CXCR2 CYBA CYP1B1 DCN DMRTA2 DTX3L EBF1 EBF2 EBF3 ECM2 EFCC1 EFEMP1 EFHD1 EFS EGFR EIF3CL EN1 EN2 ENG F13A1 F5 FAM111A FAM216B FAM81B FCN1 FERD3L FGF7 FGR FLI1 FN1 FOXA1 FOXA2 FOXG1 FOXJ1 FREM1 FREM2 FSTL1 FZD10 FZD2 GBX2 GFAP GIPR GPC3 HBA1 HBA2 HBB HCLS1 HCRT HEG1 HOXA10 HOXA11 HOXA5 HOXA9 HOXB5 HOXB6 HOXB8 HOXB9 HOXC10 HOXC11 HOXC13 HOXC4 HSD11B1 HSPB6 IFITM2 IFITM3 IL1R1 INSRR IRX3 IRX5 IRX6 ITGA5 ITGAX ITGB2 ITIH5 KCNMB1 KDELR3 LAPTM5 LCP1 LMX1A LMX1B LOX LOXL2 LPAR4 LRP4 LTBP1 LTBR LYN LYZ MAB21L1 MAP3K19 MBOAT1 MMRN1 MPEG1 MYH1 MYL9 MYO1F MYOF NCF2 NDNF NEUROD1 NEUROG2 NFATC4 NNMT NPIPA7 NPR1 OAS3 OLFML2A OLFML3 OSTN PAMR1 PAPSS2 PAX2 PAX5 PAX7 PCDHGB1 PCDHGB7 PECAM1 PITX2 PLAT PLP1 POSTN POU4F1 PROCR PROM1 PRRX1 PTGS1 PTPRC RAC2 RASSF10 RAX RHOH RIMBP3C RSPO2 RSPO3 S100A4 S100A9 SCGN SELENBP1 SELL SERPINA1 SERPINE1 SERPINF2 SHISA3 SLIT2 SPAG6 SPMIP5 SPON1 SPON2 SRGN STON1 SULT1A3 SUSD2 TBC1D3K TBX3 TEKT1 TFAP2A TFAP2B TFAP2D TFPI2 TGFBI TGFBR2 TGIF2 TGM2 THBS1 TIMP1 TM4SF1 TMEM63A TNFRSF1B TNNC2 TPH2 TPM2 TRABD2A TRABD2B TTC6 TTR TWIST1 TYMP UPK3BL1 VAX1 VSX2 VWA3A VWA3B WDR38 WNT5A WNT8B WWTR1 YAP1 ZIC1 ZIC2 ZIC3 ZIC4 ZNF474
Column: media-3.xlsx-Acute_Chronic_Overlap-Unnamed_2
Caption: ECM and immune response including IL1R1, TGFβI, SERPINE1, and FN1 among others (Figure 2D, **Supplemental Excel File 2**)

Genes (209): A2M ABCA4 ADM AKNAD1 AKR1B10 ANXA2 ANXA8 AQP1 ASPM AURKB BGN BIRC7 BIVM-ERCC5 BLNK BMP4 C1orf53 CA2 CA4 CALCR CAPG CASP7 CASQ2 CCDC190 CCNE2 CD74 CDCA2 CFTR CLDN3 CLIC6 CNPY1 COBLL1 COL23A1 COL2A1 COL3A1 COLEC12 CP CRACDL CRYAB CYP1B1 DLX1 DLX6 DOCK5 DOCK8 DSP EDAR EFS ELL3 EMX1 EN2 EPAS1 ERMN EVX2 EYA2 F2RL1 FMO1 FOLR1 FOSB FOXP2 FREM3 GALNT5 GBP1 GBX2 GDF15 GEM GLUD2 GPNMB GPRC5A GRP H1-2 H2AC13 HCRTR1 HDC HLA-DRA HMGCS2 HMMR HOXA10 HOXA7 HOXA9 HOXB5 HOXB6 HOXB7 HOXB8 HOXB9 HOXC10 HOXC8 HOXC9 HOXD10 HOXD9 HSPA6 HSPE1-MOB4 HTR2C HTR4 HTR6 ID1 ID3 IGF2 IGFBP7 IGFBPL1 IL1R1 IRF4 ISL1 ITM2A KCNE1 KCNJ13 KIF18A KITLG KLHDC7A KNL1 KRT14 KRT16 KRT17 KRT5 KRT6A KRT6C KRT7 LCP1 LEF1 LHX2 LHX9 LMX1A LSR MAL MCUB MS4A1 MS4A8 MSX2 MT1F MT1G MTNR1A MUSK MYCT1 MYL9 MYOF MYZAP NEUROD4 NEUROG1 NEUROG2 NKX2-1 NKX2-2 NR5A2 OLFML3 OLIG1 OLIG2 OLIG3 PAX5 PCDHA10 PDE10A PDZRN4 PLBD1 PLEK PMEL PRKG2 PRND PROCR PRRX1 PSTPIP1 PTHLH PTPRC RARRES2 RASGRP3 RBM47 RDM1 RFLNA RHOD RHOH ROR2 RSPO1 SCUBE2 SERPINA3 SERPINF1 SFTPD SH3TC2 SLC13A4 SLC16A12 SLC39A12 SLC47A2 SLC6A20 SLCO1B3 SLITRK6 SMIM43 SOD3 SPTLC3 ST14 STON1-GTF2A1L TBC1D3 TBX19 TENT5C TLR6 TMEM72 TMPRSS15 TNFRSF10D TOP2A TRABD2B TRPM1 TRPV4 TTC39A TTR TWIST1 TYRP1 UBE2C VIT VWF WFIKKN2 WIF1 WNT1 ZIC2 ZIC3 ZIC4 ZIC5
Column: media-3.xlsx-Cocaine_Dopamine_Overlap-Unnamed_2
Caption: ECM and immune response including IL1R1, TGFβI, SERPINE1, and FN1 among others (Figure 2D, **Supplemental Excel File 2**)

Paper: PMC10312668
